Paper: PMC11814135
Gene lists read by software from the paper's tables and supplementary files (Rummagene). Names were converted to human gene symbols, whatever the organism studied; row order is not kept.

Column: 41419_2025_7364_MOESM1_ESM.pdf-2-Target
Genes (11): CCR4, CCR7, CD19, CD4, CD8A, CXCR3, FOXP3, GATA3, ICOS, NCAM1, PTPRC

Column: 41419_2025_7364_MOESM1_ESM.pdf-3-CCR6
Genes (6): CCR2, CD14, CD163, CD19, CD86, NCAM1
